Source: Rummagene, which extracts columns of genes from supplementary tables. Genes are given as human symbols even where the study used another organism, and not in the table's order.

Genes (88): EPB41L2, ACADVL, RAD23A, NME3, SURF6, ZNF212, OGFOD2, NVL, ADCK5, USF2, FKBP1C, LRATD1, PRR15, RPUSD1, CCNO, TYW1B, NR4A2, TSSC4, THEM6, TBL3, NCLN, SPATS2L, LDHD, CEP85, IRF8, GATAD2A, ALG12, LRWD1, C6orf136, TRMT2A, GGTA1, C1orf21, ZGPAT, CA2, ZNHIT2, IGSF9, OTUB1, SCAMP2, SIRT6, SH3PXD2B, PCED1B, SPOUT1, TIMM44, EHF, DTNB, MCTS2, SIPA1, NHERF1, ARHGAP10, PHF8, RHOT2, FCSK, KTI12, FRAS1, YDJC, SPPL2B, HTD2, THAP7, SLC38A12, NMRAL1, DPP7, SHKBP1, SZRD1, H3-5, YJU2B, ZNF408, ALDH16A1, ARMC6, MAD1L1, NHSL1, IGHMBP2, DHX30, SLC7A1, PPP1R16A, SLC29A2, PAAF1, MVK, POLD2, GGACT, PLCH1, POC1B-GALNT4, GATA2, RITA1, FSBP, HSPA2, PCSK1N, DEGS2, LDLRAP1
Column: Table_1.xlsx-Sheet1-Unnamed_1
Caption: Click here for additional data file

Paper: PMC10623411
